Paper: PMC9117636
Gene lists read by software from the paper's tables and supplementary files (Rummagene). Names were converted to human gene symbols, whatever the organism studied; row order is not kept.

Column: DataSheet2.xlsx-S1-Datasets-Unnamed_2
Caption: Click here for additional data file
Genes (44): KMT2C, KMT2B, HNRNPC, ALKBH5, FTO, KDM5A, KDM5B, YTHDC1, YTHDC2, YTHDF1, RBM15B, METTL3, VIRMA, KDM5D, ZC3H13, HNRNPA2B1, HDAC8, SETD1B, ZCCHC4, HDAC11, YTHDF2, HDAC3, CREBBP, KDM5C, IGF2BP2, YTHDF3, METTL16, HDAC1, JAG1, CBLL1, IGF2BP3, RBM15, KMT2D, IGF2BP1, EP300, KDM1A, KDM2B, METTL14, HDAC2, KDM1B, WTAP, KMT2A, KDM2A, SETD1A

Column: DataSheet2.xlsx-S2-Crosstalk-Table_S2_Crosstalk_of_epigenetic_regulators_in_the_TCGA-STAD_cohort
Caption: Click here for additional data file
Genes (36): YTHDC2, RBM15B, KMT2C, ZC3H13, CREBBP, YTHDC1, HNRNPA2B1, YTHDF1, HDAC1, SETD1A, IGF2BP2, KMT2A, KDM2A, WTAP, METTL3, KDM5C, HDAC3, KMT2D, HDAC11, FTO, HNRNPC, YTHDF2, KMT2B, RBM15, YTHDF3, KDM2B, KDM5A, KDM5D, EP300, KDM1B, IGF2BP3, VIRMA, ZCCHC4, IGF2BP1, CBLL1, KDM5B

Column: DataSheet2.xlsx-S2-Crosstalk-Unnamed_1
Caption: Click here for additional data file
Genes (37): YTHDF2, VIRMA, HDAC3, IGF2BP1, ALKBH5, KMT2D, EP300, KDM5B, IGF2BP2, KDM5D, METTL3, ZC3H13, HNRNPC, YTHDC2, RBM15, IGF2BP3, KDM5A, CBLL1, SETD1A, KMT2B, WTAP, KMT2C, HDAC2, HDAC1, YTHDF3, ZCCHC4, YTHDC1, HDAC11, RBM15B, KMT2A, KDM1B, CREBBP, FTO, KDM2B, HNRNPA2B1, KDM2A, KDM5C

Column: DataSheet2.xlsx-S2-Crosstalk-Unnamed_11; DataSheet2.xlsx-S2-Crosstalk-Unnamed_12
Caption: Click here for additional data file
Genes (43): VIRMA, HDAC1, YTHDF2, YTHDF3, IGF2BP2, IGF2BP3, ZC3H13, KDM5D, HNRNPC, KDM2A, KDM2B, FTO, CBLL1, HDAC2, ALKBH5, SETD1B, HNRNPA2B1, KDM5C, KDM1A, SETD1A, WTAP, RBM15, IGF2BP1, KDM5B, METTL3, ZCCHC4, KMT2C, HDAC11, KMT2D, RBM15B, KMT2B, HDAC8, YTHDC1, YTHDC2, METTL14, YTHDF1, KDM5A, METTL16, CREBBP, KDM1B, HDAC3, EP300, KMT2A

Column: DataSheet2.xlsx-S7-DEG-Table_S7_Differentially_expressed_genes_DEG_between_C3_and_C4_cluster_in_the_exploring_set
Caption: Click here for additional data file
Genes (1640): ANKRD29, EPHA2, SH3RF3, CLGN, ITM2A, ST14, KLHL5, DEPDC1, PLCL1, SORBS1, PRICKLE1, MICU3, CCL19, GALNT3, PDZK1IP1, CPA3, CENPM, SPINT1, GGT5, CDC20, SUGCT, TMTC1, BMPR1B, ITPKA, TCEAL2, STOM, BRI3BP, FEZ1, RUNX1T1, SULT1C2, CLIP3, MMRN1, GPR34, BGN, FBLN1, GOLT1A, C1S, SERPINB7, SMARCD3, MARVELD1, BAIAP2L1, TFF3, EMP3, CKS2, SORD, GJC1, SOX10, PSCA, ZG16B, FAM107A, BMERB1, SPC25, MSLN, HES6, VNN1, FBN1, AOX1, GPX3, CDC6, HOXB9, CDS1, VIL1, PCNA, CBX6, DTL, CLIP4, EPB41L4B, ANTXR1, PKP3, C1QTNF7, OPLAH, ASPA, CDKN3, RDX, ITGA1, COL15A1, LGI1, DMPK, CHRNA3, EFNA3, TRPC1, ABCC9, CYS1, DMBT1, VGLL3, PTCHD1, ID4, NEIL3, ARHGEF25, H2AX, LMOD1, PLIN4, KDF1, TNS4, NRTN, CPE, PODN, RSPO3, TPSAB1, C8orf88, CPXM2, NPY, TCEAL3, CXCL8, ELN, CHRDL2, CSRP1, L1CAM, TK1, GNB4, WIPF1, E2F1, HTRA3, NAT2, AOC1, SVEP1, CALML4, CLEC3B, GPIHBP1, GLIPR1, UCHL1, MN1, TRIM15, CSRP2, ZSCAN18, FRK, SULF1, KRT18, C4BPB, GIMAP7, LRRC32, SCN4B, CDH19, SKA1, TRIM6, PEG3, TMEM139, GFRA1, KLF5, PODXL2, LARP6, RGS4, SCNN1A, FOXM1, PRSS2, POPDC1, CDCA2, IRAG1, EPB41L3, PALM, ZBTB4, TMEM45B, PARVA, PKIG, KCTD15, PNMA1, CDCA8, GRB7, EFS, TMT1B, ROR1, CDC25C, TMEM54, DENND5A, NBEA, TSPAN7, JAZF1, CKMT1A, WWTR1, VIM, CNTNAP1, FUT3, NR4A3, GLRB, PDZRN4, CD93, ACKR1, CCNA2, VCAN, SIM2, PHGR1, KRT20, LDOC1, CCNF, TIMP2, FERMT2, COL4A2, PRRX1, GUCY2C, ZBTB20, EHD2, VIP, CLEC2B, ANGPTL1, HSPB8, KCNMB1, GPM6B, CLDN3, RGS2, FRMD6, LRRN4CL, ZNF880, LMO1, RASSF7, FHL3, PRKAR2B, PLCD4, SERPINB5, HPDL, MYEF2, GIMAP1, BDH1, PCP4L1, ZWINT, GJB2, SAMD4A, POC1A, TTC7B, JUP, LAMC1, LTBP2, DCN, KIF20A, SHE, KCNE4, GPX7, DDR1, CPED1, FGL2, CES2, NRP2, CNR1, PRSS16, C1orf210, LPP, MAP9, DLGAP5, PCDH7, GP2, GPM6A, ROR2, TSHZ2, MAGEE1, FZD7, RAMP3, ITPR1, PLA2G4C, RERG, CCL11, BHMT2, OVOL2, PDK4, DEPDC1B, EHF, MYOT, VWF, RAI2, GPR35, FAM3D, CCDC69, DIO2, PRRG4, IHH, TMEM200B, THBS1, C2CD4A, PLSCR4, PTGER3, STX19, TSPAN13, GPR183, HOOK1, DHCR24, MYOCD, TACR2, ZCCHC24, E2F2, SCARA5, MCM2, CTSK, CLEC11A, DOCK3, PDE8B, PJA2, PLAGL1, ILK, DKK3, RASL12, RBMS1, ATAD2, PENK, CNGA3, CTSF, NRP1, VSTM4, CCN1, COL5A1, ARHGEF26, ZNF367, ITGA7, TJP3, FGF10, KCNB1, CCDC8, CHODL, FEN1, MPPED2, TMC5, NOS2, RGMB, GINS2, MMP1, PDLIM4, CD302, DPP6, GYPC, NFASC, FOXA1, PCSK9, TFPI2, FOSB, TMEM52, PKD2, VEGFC, LRRC10B, SFN, MUC17, CAV2, SRPX, PLAC9, FOXS1, PLAC8, PRKD1, CEACAM7, SMOC2, ATP1A2, FOLR2, POPDC2, AP1S2, C1orf162, AMN, NEXN, CRY2, BHLHE22, CGN, RNF128, DOCK11, KANK2, GFPT1, DSTN, EDNRA, ADRB2, TRPC4, FABP4, PRR15, FLNC, SPARC, S1PR1, AOC3, RASGRP2, KLHDC8B, TCF7L1, MDFIC, FAM229B, AMOTL1, SLC9A9, ZNF677, FAM110B, SPARCL1, KCNK1, MAGEH1, CKAP2L, NUDT11, CCL2, TTC28, ELF3, PHLDB2, NR3C1, ZDHHC12, RGMA, CENPW, ITGBL1, CCDC80, NDC1, AQP1, DZIP1, HHLA2, HOXA11, CXADR, LDB2, SDC2, ADAMTSL3, PDGFRA, NKX3-2, SMIM10, DDIAS, DDIT4L, KLK1, GJB3, IL17RB, PYGM, GLI1, C2orf15, PDLIM7, THBD, MYH14, BICC1, DNAAF9, SYNE1, AEBP1, AHNAK2, SMIM22, CES1, COL6A2, MGARP, AGR2, GADD45B, RAD51, CD1C, PCDH10, AKT3, PRC1, OSR1, GDF10, IFFO1, ARHGAP11A, CALHM2, APOD, SCUBE2, ZNF415, CDCP1, CCDC146, HSD11B2, CACNA2D3, FMO1, HSD11B1, SORCS2, CKB, SSC5D, KCNMA1, CLU, CPZ, PROM2, GPC6, TMEM119, ANKRD22, RCAN2, TTC22, CCNE2, DSC2, NPR1, TIE1, RAI14, DTX1, TSPAN1, C7, KCNK3, SACK1E, REEP1, GAP43, GLT8D2, PPP1R12A, FAM110D, CHRDL1, PRELP, OGN, FBXL7, STEAP4, ADAMTS1, DAAM2, RUSC2, TCEAL4, ADARB1, ATP10B, C1QTNF2, FXYD1, MACC1, ACTA2, SGCE, NRK, CAP2, HMMR, SLIT2, SPAG5, LEPR, LOXL1, CPXM1, EPN3, KLHL4, HSD17B2, PLN, AURKB, MAL2, EVC, CD55, RHBDL2, GABARAPL1, TMPRSS4, S100A2, CNTN4, FMO2, ABCA9, SIX2, ANGPTL7, LTBP3, ISM1, IL17RD, CLIC4, RAB23, CD248, NKX6-3, TFF2, AREG, HOXC11, TCEAL7, MEP1A, CLDN22, MUC5B, LAMP5, MCM10, PDGFC, DTNA, ANXA6, NLGN4X, IRF6, RYR2, FOSL1, RNASE6, GPRASP1, QKI, ASF1B, GLI3, CYRIA, MUC3A, PLK1, NXPH3, KCNS3, NTN1, AGR3, TSPAN18, NFE2L3, SLC44A4, SYNM, C14orf132, CFH, MAGEA3, GPBAR1, AGMAT, RIMKLB, PABPC4L, CLDN7, LRG1, CT83, SERINC2, PFN2, GNAI1, PSD, TMEM88, ASB2, HSPG2, IGF1, COX7A1, SLPI, FDCSP, LRRC17, CDC42EP1, C2orf72, CDC50B, PBK, PECAM1, CYYR1, TCEAL1, OLFML1, EID1, THSD7A, PTPRH, CELF2, COL16A1, GFUS, TAGLN, DSG2, S100A16, PIP5K1B, NIBAN1, UBE2C, GRHL2, MPDZ, FILIP1L, MMP3, NREP, CHMP4C, PROS1, EPS8L1, PI16, AIF1, ATP8B2, PBX3, FNDC1, DEGS2, PAMR1, MMP12, WFDC1, FXYD3, PALLD, SGPP2, RIMS1, RRAD, ARMCX2, CRLF1, ECT2, TMEM204, HMCN1, FUT4, SNAP25, NAP1L3, RAD54L, KLK10, PRKCB, ERN2, PPP1R14A, CYP2S1, PDE7B, NPTX1, USP51, TMEM125, EPCAM, BAG2, TPX2, VSIG4, RGL1, SERPINE2, IGFBP7, CDCA3, BARX1, BORA, FMOD, ADAP1, F12, YBX2, TNN, BIK, MTFR2, ZNF385D, S100P, ISL1, FABP3, PHYHD1, RSPO2, OLFM1, FAM13B, PRR15L, TRAF4, MAGI2, FGFBP1, TGFBR3, SSBP2, RAMP1, NRXN2, SERPING1, AKR1B10, TSLP, HSPB3, KPNA2, ANKS4B, NR2F2, ADAM33, ALDH1B1, CLRN3, MYADM, ASPM, RMI2, EPS8L2, CDON, MUC1, GGT6, ZNF25, EPHA1, HK2, ABI3BP, EPHA3, LEFTY1, ANKRD6, CDH17, JAM3, CAMK1D, CYP2J2, PMP22, GASK1A, ZBTB16, GEM, GALE, TPM2, C3, GMDS, TAC3, SCN7A, SLC33A2, BEND5, F2RL1, CENPF, SFRP1, DDR2, TMEM100, NR2F1, DOK6, SLC52A3, NIPSNAP3B, SPRR1B, CNN1, RASSF2, SPOCK1, PKP2, SMTN, MAF, AP1S1, NPTXR, COL8A2, IGFBP6, LDB3, STK31, EVPL, MCC, EGR2, AKAP12, PLCXD3, RYR3, LSAMP, FBLN2, SPINK4, CD34, LSR, ADAMTS8, FANCD2, PPP1R12B, AXL, BAIAP2L2, BMP3, WDR72, RSPO1, MYO5B, DTX3, PDE1A, RBM47, MND1, RBPMS2, ANLN, MYH11, ENAH, SOX9, MAN1C1, KIF23, CHRM2, ZNF853, DMD, CDH11, HOPX, TXNIP, CES3, POF1B, LMNB2, BMPER, FAM124B, BIRC5, HMGA1, HOXA10, PKMYT1, RNF150, ATP2C2, PPP2R3A, SMYD1, HEYL, SACK1B, CTSG, CCNO, SMARCA1, MAL, CAND2, RAPGEFL1, REG1A, CNKSR2, NDN, SYNC, ITIH5, SLC27A2, MISP, KIT, AKR7A3, MYCT1, COL14A1, GAS7, HOXA4, CDX1, ESCO2, SEMA3G, CEACAM1, AP1M2, SOBP, ELOVL4, PID1, APLNR, PLA2G2C, TPSB2, FAP, MAP7D1, ZFHX4, C1QTNF4, GPX2, GPNMB, GXYLT2, TOX, GREM1, FNBP1, MCAM, NOVA1, PDE2A, GAS1, TACC1, DSEL, SLC37A1, LTBP1, GREM2, CAB39L, ADIPOQ, LAMA2, SHISA4, CHN1, TMPRSS3, MMP2, HSPB6, ERCC6L, PTPRM, SGCA, KIF4A, FBXO32, E2F7, CLDN4, SH2D4A, FHOD3, SETBP1, FRRS1L, WTIP, IL1RN, SPON1, MEIS1, PDLIM3, TONSL, MRC2, NLGN1, MUC13, USH1C, NACC2, ZNF423, KIF14, CTF1, SGIP1, KCNK2, KRT7, S100B, PYCR1, ARHGEF17, DBF4, PLEKHA4, XDH, EBP, NAPRT, RAB9B, CXCL5, PTPN3, PRUNE2, RAB25, ASPN, BEND6, CCDC136, MEOX2, MTFP1, PGCKA1, MYH10, C3orf70, CASQ2, KERA, GIMAP6, BNC2, SLC25A10, C6orf132, TCF4, LRIG1, CGNL1, COXFA4L3, CDH1, TBC1D19, LAYN, CDC45, ZNF382, PLCB3, BEX4, LIPH, GPER1, DSG3, CORO2A, ESRP2, FERMT1, DIRAS3, LPAR1, CFL2, FLNA, GNAL, PDE5A, SALL2, DLC1, DEMA1, RBP7, SPINT2, GPR20, GLIS2, NEURL1B, CALD1, TUBA1A, SLC4A11, NCAM1, CCDC102A, TGFB3, ITGA8, DPT, ANGPTL2, MAP6, SLC6A14, RBPMS, CASQ1, SKA3, TEK, LGALS4, CCL28, CAMSAP3, ANO5, SLC28A2, COLEC12, COL1A2, LY96, SEMA3E, MMP15, PDE9A, HIC1, TRIM29, LUM, DSP, EFHD1, MPEG1, ADCY5, DACT1, MXRA7, DNAJB5, CPQ, LRATD1, CDCA5, FSTL1, HTR2A, WSCD2, AURKA, CNRIP1, KATNAL1, ENOX1, P2RY14, THBS2, MMRN2, CXCL12, MST1R, SMAD9, TMT1A, NCS1, PTN, FAT4, CHAF1B, PCP4, BUB1, GOLM1, GIMAP8, RERGL, MEF2C, KCNN3, SERPINF1, PLS1, FAM124A, LGI2, C1QA, MRC1, OLFML3, OMD, PPP1R3C, SH3BGR, ABHD17C, GSDMB, ATP1B2, KANK3, PRNP, KCNJ8, HNF4G, SMAGP, NUP62CL, GNAZ, COL10A1, S100A14, CH25H, ASS1, CDC42EP5, CAV1, TICRR, LAMB3, WASF1, CACNB2, CC2D2A, CDCA7, ZIC2, GZMK, TRIM31, STMN2, MS4A4A, KLF9, CHL1, HSPA12A, IGSF11, TFRC, NRROS, ISLR, TMPRSS2, FBXL22, NMU, ADCYAP1, HKDC1, EPS8L3, CENPE, PDZRN3, CDC42EP3, CSF1R, DCLK1, MAFB, IGFBP4, SESN3, TUBB6, MYOM1, C1R, CEACAM5, FGF7, ADH1B, GDA, HEG1, CLIC2, CD2AP, PRSS23, GRP, RAB27B, IQGAP3, RHOB, MXRA8, CSPG4, CDKN1C, PIGR, UBE2T, OIP5, RASSF8, HOXA13, E2F8, MYBL2, FAM13C, TFAP2A, JPH2, TMEM245, ORC1, EPHA7, HSPB1, NNAT, RBFOX3, DUOXA2, SLC2A1, MEOX1, EFEMP1, TM4SF20, AR, SV2A, APBB1, FAT3, CDHR2, LRCH2, C1QTNF5, INMT, TMEM171, FBXO17, EPM2A, MSRB3, RTN1, UBE2QL1, CAPN6, F2RL2, COL21A1, THY1, MYO7B, B3GNT3, MS4A6A, SMPDL3B, TMOD1, CFD, RAB31, NAP1L5, PBX1, SAA1, SVIL, ATP1B1, WNT9A, MUC5AC, GPC3, ALDH1A3, NID1, SORBS2, COL6A1, DYNC2I2, MOCOS, RSPH1, PLEK2, TNFRSF11A, CKS1B, CXCL2, ASCL2, KRT19, TMEM47, RBMS3, GHR, CDK1, SNRPN, CALCRL, TPD52, PDGFRB, TRIP13, CLEC10A, RCC1, DCHS1, TACC3, PALMD, ARL4D, SNAP91, GGH, CARTPT, RHOV, FBXL6, MYO1A, RARRES2, PTX3, MUC4, MCM4, LAMA4, TFF1, EPDR1, HTRA1, ZEB2, SEMA4G, MAPK10, MFGE8, REEP2, WASF3, PRIMA1, P2RY12, MAB21L2, CENPU, NPTX2, RPRM, ECM2, NFATC4, EMCN, GALNT5, DES, PI3, XKR4, AMPH, FGF2, REG4, GIMAP4, RNF180, ARHGAP20, ITGB6, STAP2, CDO1, TMEM255A, PCDH18, PRSS22, NUPR1, TNS1, ARHGEF16, DPYSL3, DARS2, GJB5, CYBRD1, COL8A1, IL22RA1, SYT11, AUNIP, TNC, ACTC1, GFPT2, LAD1, FOXQ1, COPZ2, DUOX2, LMO7, GSKIP, CYTL1, TTK, F13A1, PERP, FOXJ1, PNCK, NQO1, SDC1, FOXF1, C19orf33, C1orf116, FILIP1, SLIT3, CRB3, CAPN5, ARHGEF38, CHP2, CTHRC1, HSPA2, ANTXR2, ALPK3, CXCL3, FA2H, KCTD12, GNG11, FGF13, ATP2B4, PRICKLE2, ZNF471, PPP1R1B, GINS1, PCDH9, DQX1, ANKRD65, SLC67A1, MFAP4, PLEKHO1, TSC22D3, GLIPR2, CD36, TAFA5, SLC8A1, TSPAN8, PTGIS, CMA1, RPS6KA1, TSPAN2, CX3CR1, NAV3, FHL5, MORN5, MAP1A, SEMG1, PCOLCE, ABCA6, BUB1B, SLC22A17, NNMT, CDHR5, SACK1D, SCRG1, FGFR1, RGS9, CEP55, TUSC3, BEX2, MRGPRF, GJA1, PKIA, CTNNA3, TLCD1, NUF2, CRISPLD2, SFRP2, FABP1, PTK6, GNAO1, IL1R1, CXCL1, ABCA8, COL6A3, ST6GALNAC6, RAD51AP1, DDC, WWC3, ELMO3, OLFML2B, SOX17, GRIN2D, HOXA2, PRKAA2, SLMAP, LBH, EFEMP2, PPP1R14D, SGCD, C11orf96, MFAP5, GMNN, LMNB1, FYCO1, CDX2, ITGA9, HNF4A, ACTN1, FIBIN, CCNB2, ANGPT1, MSN, PGR, ST6GALNAC1, TMEM178A, MARVELD2, HOXA5, STARD9, RHOQ, CNNM4, DIP2C, PDE3A, THBS4, KIF18A, CD52, MKX, GSN, RRAS, ESPL1, TROAP, NEK2, FBLN5, MEDAG, S1PR3, SLC16A4, FAXC, ZNF385B, MRAS, FANCI, TRAIP, CBLC, FAM111B, CD109, PLBD1, NXN, RNF217, FRZB, SLC7A11, PABPC5, RHOJ, FHL1, UBE2E2, SBSPON, NPY1R, KCNA5, HAND2, EFNA2, PTTG1, MAP7, C3orf18, MPP7, TMEM130, PRSS8, SLC24A3, NCAPH, ZBTB47, DBNDD1, RFTN1, MELK, PTGFR, TYRP1, SLC52A2, ROBO1, OBSL1, ANKRD35, HSPB2, LONRF2, MFAP2, MYEOV, RBM24, KL, LIMS2, ANK2, MUSTN1, UHRF1, PGM5, SLCO1B3, SMPX, FXYD6, MTHFD2, TIMP3, AGTR1, KIF11, CCDC106, BSPRY, FNDC5, CCL14, NFIA, PALD1, CLMP, ASB5, MAPK13, SFRP4, GPR155, GASK1B, TAC1, ARHGEF6, ARMCX1, CRYAB, RECQL4, MYB, CLDN5, ADCY4, NCAPG, HTR2B, TAFA4, HJURP, NGFR, SLITRK5, LRRK2, CD24, PCDHB5, CEACAM6, BCHE, KCNH2, EBF1, PRKG1, JAM2, TGFBI, CDC25A, NRXN3, ITGB4, MS4A7, PIGY, CTSO, PLXDC2, ECSCR, LCN2, DHCR7, ESRP1, CXCR4, LIX1L, ESPN, EVL, GPRC5A, C4A, ZNF165, C1QTNF3, RAB11FIP1, FOXF2, SI, MAMDC2, FOXP2, ARL14, ITPKB, TPRN, MID2, RHPN2, SCARA3, CAPN8, GTSE1, PLTP, TYMS, CCL21, STIL, FN1, LRFN4, NDC80, GGTA1, PDSS1, TCEA2, ST6GALNAC5, CNKSR1, MGP, CCL20, KIF18B, PLEKHS1, ZNF521, GAPT, FAXDC2, RECK, CACNA1C, CCNE1, KRT16, FOXA3, IGF2, IL1R2, ECRG4, NUSAP1, OLFM4, MAD2L1, GSPT2, VCL, PRSS3, PDZD4, TWIST1, SOD3, GCNT3, VLDLR, LIFR, SH3BGRL, UBE2S, NME1, ACTG2, CENPA, RRM2, MAOB, SSPN, TC2N, MYOC, LLGL2, TCF21, HIGD1B, BEX1, LYVE1, DNAJB4, SCG2, RACGAP1, NHSL3, THSD7B, CACNA2D1, CNFN, SHISA3, KRTCAP3, SACK1H, PPP1R1A, IGFBP5, TSHZ3, RASSF6, CBX7, CCNB1, NACAD, SYNPO2, TTLL7, KCNQ1, SLC39A4, PHLDA2, CLEC14A, NEGR1, HSPB7, PLK4, MROH6, MLLT11, BOC, PLEKHG6, CDH3, ERBB3, TSPYL5, RGS7BP, SLC29A2, KIF2C, HOXB13, CNTN1, GPA33, TWIST2, ITGA5, TGFB1I1, FLRT2, OCLN, A2M, HSD17B6, THEM6, TMEM170B, MYLK, EZR, FUT2, ZFPM2, CHST15, MAP1B, DACT3, F8, NOG, MYL9, STON1, SUSD5, ABHD11, MKI67, DIXDC1, CYP1B1, IL33, TPM1, ITPR3, IL6ST, CNN3, EMILIN1, FCER1A, EML1, CILP, OVOL1, BZW2, HLF, CDT1, LMO3, NAP1L2, WLS, LGALS1, KIF15, COL4A6, COL4A5, HMGB3, TOP2A, LAMC2, MOXD1, DUSP1, ID1, DAB2, SYNPO, CCDC3, SAPCD2, SMPD3, C9orf152, PAPLN, EZH2, CCN2, TNFSF12, GATA4, KIFC1, TOR4A, PSAT1, EXO1, SYDE1, RNF186, COL3A1, PLP1, KCNA1, PTGDS, KRT8, SHCBP1, COMP, C16orf89, ORC6, PDGFRL, BCL2L15, EPHA4, SELP, KCNT2, MARVELD3, SLCO4A1, ITGB1BP2, F11R, CRISPLD1

Column: DataSheet2.xlsx-S8-EMDscore-genesets-Table_S8_Genes_of_set1_and_set2_for_constructing_the_EMD_score
Caption: Click here for additional data file
Genes (211): CRYAB, UBE2C, DAAM2, AKT3, ITGA7, BCHE, PGM5, C1QTNF2, FOXM1, PTTG1, NRP2, POPDC2, STIL, KIF2C, MSRB3, LIMS2, C14orf132, OMD, NEGR1, DIXDC1, SPC25, CNN1, ASPM, PKIG, PBX3, BNC2, RUNX1T1, LRCH2, PRKG1, SYNE1, KIF4A, ATP2B4, KCNE4, PRC1, KIF15, FLNC, DDR2, RNF150, CSRP1, ESPL1, BUB1B, PARVA, RERG, PDZRN3, MXRA7, MGP, PDZRN4, CENPA, ADAMTSL3, MRGPRF, CENPM, ACTA2, TTK, TRPC1, CCNA2, DEPDC1, GHR, NEK2, SCN7A, BOC, NUF2, CDCA3, CPXM2, LMOD1, TNS1, BIRC5, KPNA2, MEIS1, ASB2, CDT1, PKD2, FXYD6, KIF20A, MYH11, RGMA, ITGA9, MAP1B, RAB23, RBPMS2, EZH2, SGCD, INMT, RBMS3, PBK, FOXP2, LDB3, SORBS1, TAGLN, FBXL22, RNF180, TCEAL2, PGR, JAM2, COX7A1, FBXL7, PALLD, HSPB2, SCRG1, SVIL, JAM3, MYLK, ZFPM2, MCM10, DPYSL3, CDCA2, PABPC5, AURKB, CDC42EP3, CEP55, SSBP2, SLIT2, KIFC1, ARMCX1, STON1, NUSAP1, ADAM33, NEXN, ZNF25, JPH2, CFL2, TPX2, PLN, EXO1, MAD2L1, PRELP, TCEAL7, EML1, MYL9, TROAP, FHL1, RHOJ, ASF1B, HMMR, RAD51, CCNB1, ACTG2, PDLIM3, NDN, CDC25C, RRM2, CKS2, ITGA1, AURKA, LAYN, FLNA, BARX1, HTR2A, CDCA8, PTGER3, PRICKLE2, ZNF471, MELK, CCDC69, PDE7B, DTL, SYNPO2, ANGPTL1, POPDC1, SFRP1, MYOCD, PLK4, KCNJ8, MKI67, IRAG1, CCNB2, CDCA5, C7, KCNMB1, PDE1A, HSPB8, HSPB6, OGN, HSPB7, KIF18A, RAD51AP1, SPAG5, CHRDL1, AOC3, DNAJB5, DZIP1, CCNF, PLK1, CDC20, GJC1, ANK2, CAND2, SPARCL1, KCNMA1, FEN1, FILIP1, BUB1, MPDZ, SETBP1, OIP5, NAP1L3, MAPK10, ABCC9, MEOX2, ROR2, CDO1, KIF11, TGFB1I1, ATP1A2, UBE2T, CASQ2, FGF2, BHMT2, KIF14, CALD1, ZWINT, GPRASP1
